Paper: PMC2914423
Gene lists read by software from the paper's tables and supplementary files (Rummagene). Names were converted to human gene symbols, whatever the organism studied; row order is not kept.

Column: JBB2010-386870.nxml--Likely_tumor_suppressor_gene
Caption: which were observed in at least five different cancer cell lines, are shown in **Table 4**  Frequent amplifications with CN >9 observed in 178 cancer cell lines. Chromosomal positions are based on March 2006 version of the UCSC Human Genome BrowserTPD52MYCPTK2CTTN, FGF4, FGF3, FGF19, ORAOV1, CCND1, MYEOVERBB2APPBP2, PPM1D, BCAS3NCOA3CRKL
Genes (5): PTEN, PRKN, WWOX, FHIT, LRP1B

Column: JBB2010-386870.nxml--Likely_oncogene
Genes (6): PTK2, TPD52, MYC, NCOA3, ERBB2, CRKL
